Paper: PMC9678939
Gene lists read by software from the paper's tables and supplementary files (Rummagene). Names were converted to human gene symbols, whatever the organism studied; row order is not kept.

Column: fgene-13-1033214.pdf-4-CORO1A
Genes (6): CD14, CD180, CD300A, CD52, DUSP1, SASH3
